Gene lists read by software from the paper's tables and supplementary files (Rummagene). Names were converted to human gene symbols, whatever the organism studied; row order is not kept.

Genes (7): ADAMTS5, MMP12, MMP2, MMP24, MMP3, MMP7, MMP9
Column: v1.xml-Table_1-Metzincin

Paper: PMC3072038
